Paper: PMC5802207
Gene lists read by software from the paper's tables and supplementary files (Rummagene). Names were converted to human gene symbols, whatever the organism studied; row order is not kept.

Column: mmr-17-03-4337.nxml--Gene
Caption: Biotechnology Co., Ltd. according to the manufacturer's instructions. Primers for qPCR are listed in **Table I**  Sequences of primers for RT-qPCR assaysAURKBMCM5INCENPNs5atp9TTKSTAT1SERPINEVEGFANOS2Pla2g2aCCNA2Rrm2Sirt1MCM3PLK4GAPDH
Genes (11): AURKB, CCNA2, GAPDH, INCENP, MCM3, MCM5, NOS2, PLK4, STAT1, TTK, VEGFA
